Paper: PMC11477660
Source: Rummagene, which extracts columns of genes from supplementary tables. Genes are given as human symbols even where the study used another organism, and not in the table's order.

Column: jcm-13-05655.nxml-Table_4-Parameter
Genes (6): MMP2 MMP9 MMP10 MMP3 MMP26 MMP7
